Source: Rummagene, which extracts columns of genes from supplementary tables. Genes are given as human symbols even where the study used another organism, and not in the table's order.

Genes (8): EP300, LDHA, LDHC, SIRT1, SIRT3, SLC16A1, SLC16A7, SMARCA4
Column: 12035_2025_5188_MOESM1_ESM.xls-Table_2-Table_2_The_result_of_MR_analysis_for_insomnia; 12035_2025_5188_MOESM1_ESM.xls-Table_9-Unnamed_1

Paper: PMC12511179
